Paper: PMC12520403
Gene lists read by software from the paper's tables and supplementary files (Rummagene). Names were converted to human gene symbols, whatever the organism studied; row order is not kept.

Column: pbio.3003192.s022.xlsx-Sheet1-S2_Table_List_of_DEGs_for_bulk-tissue_RNA-seq_of_Cyfip2_-_mice
Genes (699): ABAT, ABCA2, ABCC3, ABHD17C, ABI3, ABLIM3, ACTG1, ADA, ADAMTS4, ADCY1, ADD1, ADGRA1, ADGRA3, ADGRL2, ADRA1A, AEBP2, AFAP1, AFG2A, AIDA, AKAP5, AKAP7, AKT3, ALDOA, ALOX5, AMZ2, ANKRD10, ANKRD24, ANKRD6, APC, APC2, APH1A, APLN, ARC, ARFIP2, ARHGEF3, ARID2, ARL15, ARL4C, ARMCX6, ASIC1, ASL, ASPG, ATF6, ATMIN, ATP2A3, ATP6AP2, ATP6V1B2, ATP6V1G2, AZI2, B3GLCT, BASP1, BCAS1, BCL2L2-PABPN1, BCL9L, BDNF, BEND6, BFSP2, BHLHE22, BHLHE40, BIRC6, BLTP3B, BNIP3L, BRD9, C1QTNF2, CA10, CA4, CA7, CACNA2D3, CADM3, CADM4, CALB2, CALHM2, CAMK2N1, CAMK2N2, CAMSAP3, CAPN2, CASP3, CBX6, CC2D1B, CCBE1, CCDC184, CCDC28A, CCDC3, CCDC85A, CCN3, CD200, CD24, CD44, CDH13, CDH8, CDK18, CDKL2, CELA1, CERK, CERS4, CFL2, CGN, CHCHD10, CHGB, CHI3L1, CHL1, CHPF, CHPF2, CHST12, CIB2, CIC, CISH, CLMN, CLMP, CLU, COL11A1, COL11A2, COL19A1, COL23A1, COL25A1, COL5A2, COL6A1, COL9A2, CORO6, COX5A, COX5B, CPEB1, CPNE1, CPNE2, CPNE6, CPNE8, CRACD, CRMP1, CSF1R, CSK, CSPG5, CTC1, CTSH, CTU1, CX3CR1, CXADR, CYFIP2, CYP27A1, CYP4F11, CYP4X1, DAAM1, DBN1, DBNDD2, DCAF8, DCHS1, DCN, DCX, DENND5B, DHX37, DHX57, DIAPH3, DIO2, DLG5, DLGAP1, DLGAP4, DNAJC15, DNM1, DNM2, DOC2A, DOCK10, DOCK5, DOK4, DPY19L1, DPYSL2, DPYSL5, DTX4, DUSP1, DUSP6, DYNC1I2, DYNLT1, DZANK1, EFCAB14, EFHD2, EFNA5, EGR3, EID1, ELK1, EMC8, ENC1, ENO2, ENPP6, EPHB2, ERBB3, ERCC2, ERH, ERICH3, ERMN, ERO1A, ERRFI1, ESPL1, EVL, EXOSC8, EXTL1, FA2H, FAM124A, FAT4, FBXW9, FCHSD1, FDPS, FGD1, FGFR1OP2, FHIP1B, FIGN, FKBP1B, FKBPL, FNBP1L, FNDC9, FOS, FOSB, FRMD6, FRY, FTH1, FTL, FUOM, GABRA5, GAD2, GAP43, GDE1, GDF1, GHITM, GIT1, GJB6, GJC2, GJC3, GJD2, GLI3, GLS2, GLTP, GNAI3, GNG2, GOLGB1, GPC5, GPD1, GPR12, GPR158, GPR161, GPR17, GPR27, GPR37L1, GPRC5B, GPRIN1, GRIA1, GRIN2A, GRIN2D, GRM2, GRP, GRSF1, GUCY1B1, HACL1, HAPLN4, HARS2, HAS3, HDLBP, HEATR5B, HIPK2, HIRA, HLA-G, HLF, HM13, HMBOX1, HNRNPH1, HPCAL4, HS6ST1, HSPA1B, HTR1A, IDH1, IFT140, IGFBPL1, IGSF3, IL10RA, IL16, IMPACT, INF2, INPPL1, IPO4, IQSEC3, ISCU, ISLR2, ISYNA1, ITGAM, ITGAV, ITM2B, ITM2C, ITPR2, JAZF1, JPT1, JUNB, KCNA1, KCNA2, KCNAB2, KCNB1, KCNC2, KCNH2, KCNIP3, KCNJ4, KCNK1, KCNK10, KCTD1, KCTD16, KCTD2, KDM2B, KIAA0513, KIF19, KIF21B, KIF3B, KLF5, KLF7, KLF8, KLHDC7A, KLHL23, KLHL25, KMT2E, KRT9, L1CAM, L3MBTL3, LAG3, LAMA2, LAMC2, LAPTM4B, LARS2, LDHB, LGI3, LHFPL2, LHX2, LIFR, LIG1, LIN7C, LRFN1, LRRC3, LRRC55, LRRC73, LRRC75B, LRRC8B, LRRK2, LYNX1-SLURP2, LYPD6, MACIR, MAGEL2, MAN2C1, MAPK6, MAPRE2, MAPT, MARCHF1, MARCKSL1, MAST1, MAT2B, MATN2, MBLAC2, MBNL2, MBTD1, MDGA1, MDH1, ME3, MEF2C, MEST, MET, METAP1, METRN, MEX3B, MICALL1, MICU1, MIDEAS, MKLN1, MLLT10, MLLT11, MMP24, MOSPD3, MPPED1, MPPED2, MRAS, MROH1, MSRA, MT-ATP8, MT-CO1, MT1X, MT3, MTFP1, MTSS1, MTURN, MYADM, MYC, MYCN, MYH7, MYL4, MYO16, NACC2, NALCN, NANS, NAP1L5, NASP, NCAM1, NCEH1, NCF2, NDN, NDUFA10, NDUFS2, NECAB1, NECAB3, NECTIN1, NEFL, NEFM, NEK7, NEO1, NEURL1, NEUROD1, NEXMIF, NFATC1, NFIX, NHSL2, NIPAL3, NIPAL4, NKAIN2, NOP16, NOS1AP, NPTX1, NR1H2, NR4A1, NR4A2, NRBP2, NREP, NSG1, NTF3, NUCB1, NUCKS1, NYAP1, NYNRIN, OLFM1, OMG, OSBPL5, OSTN, OTUB2, P2RX7, P2RY12, P2RY13, PACS1, PACSIN1, PACSIN3, PADI2, PAK6, PANK2, PATJ, PCBP4, PCDH19, PCDHA13, PCDHGA3, PCDHGB6, PCDHGC5, PCP4, PCSK1, PDE4B, PDZD2, PEAK1, PFKL, PGK1, PHLDA1, PHOSPHO1, PIK3C2B, PIP4K2C, PIP4P1, PIP5K1A, PITPNC1, PITPNM3, PKIA, PLCH2, PLD3, PLEKHB1, PLEKHD1, PLEKHH1, PLLP, PLPPR1, PLPPR3, PLXNA1, PLXNA3, PLXNB3, PMEPA1, PNISR, PNPO, POU3F1, POU3F2, POU3F3, PPFIA4, PPIP5K1, PPP1R9A, PRKAR2B, PRMT1, PRSS23, PRSS35, PRUNE1, PRUNE2, PSD2, PTGS1, PTK2, PTMA, PTMS, PTPRB, PTPRK, PTPRT, PTPRU, PURG, PVALB, PYGM, QKI, RAB4A, RAC3, RALA, RAMP3, RAP1GDS1, RAPGEF3, RAPGEF4, RAPGEF6, RASAL2, RASD2, RASGRF1, RASGRP1, RASGRP2, RASGRP3, RASL10B, RCBTB2, RCN1, REM2, RGS14, RGS9BP, RHBDL3, RHOBTB1, RHOU, RILPL1, RIMKLB, RIN1, RND1, RNF122, RNF152, RNF169, RNF2, RNF34, RNF6, ROBO1, ROGDI, RPL15, RPL27, RPL31, RPS16, RTN1, RTN2, RUNX1T1, S100A1, S100B, SAMD14, SATB1, SATB2, SBK1, SCN1B, SCN2B, SCRN3, SDC3, SEC14L5, SEMA4A, SEMA6C, SEZ6L2, SH3BGRL2, SH3GLB2, SH3KBP1, SHROOM2, SHTN1, SIRPA, SLA, SLC17A7, SLC17A8, SLC1A2, SLC1A3, SLC24A2, SLC25A1, SLC29A4, SLC35A4, SLC39A6, SLC4A4, SLC6A15, SLC6A4, SLC7A1, SLCO1A2, SLIT3, SMIM13, SMPD3, SNAP25, SNRPN, SOAT1, SOD2, SORBS2, SOSTDC1, SOX11, SOX12, SOX4, SPON1, SPRED1, SPRN, STAC, STAG3, STMN1, STMN2, STMN4, STX6, STX7, STXBP2, SUB1, SUCLA2, SUSD4, SV2B, SVOP, SYBU, SYNJ2, SYNM, SYT12, SYT17, SYT4, TAFA5, TANC1, TBC1D16, TBC1D5, TBC1D9B, TCF4, TELO2, TFDP2, TIAM2, TIMM21, TLL2, TMCC3, TMEM127, TMEM132D, TMEM35A, TMEM38A, TMEM63B, TMOD1, TMSB10, TMTC4, TNNC1, TNR, TNRC18, TNS2, TNS3, TOGARAM2, TPI1, TRAF7, TRIM56, TRIM67, TRIM9, TRIOBP, TRIQK, TRPA1, TRPC5, TRPM3, TSNAX, TSPAN4, TTC28, TTC39B, TUBA1A, TUBA4A, TUBA8, TUBB, TUBB3, UBE2D1, UCHL3, USP22, USP43, USP49, UTP20, UTRN, VAMP1, VASH2, VAT1, VCL, VGLL3, VSTM2A, VSTM2L, VWA3B, VWA5B2, VWF, VXN, WASL, XPOT, YDJC, YPEL1, YPEL2, ZBTB18, ZBTB4, ZC2HC1A, ZC3H4, ZDBF2, ZFP57, ZFTA, ZMAT4, ZNF280C, ZNF3, ZNF423, ZNF442, ZNF512, ZNF562, ZNF704, ZNF821, ZNF831, ZNRF2
